Paper: PMC8912923
Gene lists read by software from the paper's tables and supplementary files (Rummagene). Names were converted to human gene symbols, whatever the organism studied; row order is not kept.

Column: elife-72031-supp1.xlsx-1a-Unnamed_24
Caption: year olds from the ENID cohort with a false discovery rate (FDR) < 5% (**Supplementary file 1a**)  Supplementary tables.(a) ENID SoC-associated CpGs (no amplitude filter applied). (b) Seasonal amplitude tests. (c) Inter-cohort change in SoC amplitude at ENID SoC-associated CpGs. (d) SoC-CpGs (ENID SoC-associated CpGs with SoC methylation amplitude >=4%). (e) SoC-CpG clusters and singletons. (f) SoC-CpG cluster sizes. (g) SoC-CpG enrichment for MEs and overlap with ME sub-classes. (h) SoC-CpG enrichment for gDMRs and parent-of-origin specific methylation. (i) SoC-CpGs overlapping maternally methylated germline DMRs. (j) SoC-CpGs mQTL and their association with SoC. (k) Candidate genes previously associated with periconception / gestational exposures overlapping array background. (l) Look-up of SoC-CpGs in the EWAS Catalog. (m) EWAS Catalog data grouped by trait. (n) SoC-CpG associations with selected variables measured in the ENID 2yr dataset. (o) Look-up of SoC-CpGs in the GWAS Catalog. (p) ENID (2yr): Association test p-values to detect potential residual confounding. (q) EMPHASIS (7-9yr): Association test p-values to detect potential residual confounding. (r) ENID 5-7yr: Association test p-values to detect potential residual confounding. (s) ENID (2yr): Cell count, batch, village sensitivity analyses
Genes (384): NECAB3, DNAJC13, IGSF21, ANKRD23, DYNC2I1, RIOK2, EZR, MED9, TACC2, SAMD4A, SYNGAP1, STK17B, FNBP1L, CHP2, RTN4RL2, PDE10A, MED24, LSMEM2, CSRP1, PLCB3, LRBA, PI16, SACK1A, NHSL1, TBC1D1, FAM184A, NEDD1, PTPRF, CDC42EP1, RAB28, ZACN, PLBD1, ACTR8, EYA2, SEMA3A, PLA2G4D, ATP2B2, SST, OR7A5, DIP2C, FLCN, KIFC1, NFIA, BRD2, ATF7IP2, PMP22, BTBD2, MPHOSPH6, IGSF9B, ANK1, TCF25, SRRM4, TTC39A, CACNA2D4, SIGLEC12, TGIF1, LHFPL2, KIF3A, TP53I3, PXDN, CCDC33, ADGRA2, SLC25A30, ZNF117, CEP55, CLASP1, FIP1L1, FHIP1A, PELI3, DGKH, IGSF3, CD81, ADAMTS7, VPS52, PTPRQ, C10orf71, RBFOX3, CADPS, TPGS1, PRX, UBR4, SPO11, ADAMTS6, TMEM132C, OVCH1, ZNF195, BDH1, ZNF738, SGIP1, PACRG, KATNAL1, CACNA1C, MAGI1, ATP8B3, IL16, PANK2, BTNL9, ICA1L, RIPOR1, UACA, AXIN1, SOCS2, NRXN2, TRIM7, PIK3CD, LAMP3, GLIPR1L1, TBP, MRGPRE, NTM, FSCN2, ABCA5, DDX43, ATXN7, COL9A2, TMT1B, MAP3K7CL, PLCD3, APP, DHRS1, PTDSS2, AP2A2, TPM2, TSPAN4, OR2AE1, SBNO1, ATF3, ACTC1, ABHD16A, PPP1R18, GIPC2, ZDHHC14, LSAMP, MYH14, BNC1, TSBP1, RRAD, CCDC85A, FBXO34, MTUS2, ZNF609, ARHGEF4, MYT1, BEST2, HSF5, NKTR, NAV1, BAIAP2, SP3, ZFYVE28, UBE2E3, ZMYM2, TEX101, SLC22A3, NHSL3, ZNF324B, ARL15, LYVE1, ZNF444, BCAP29, ZNF692, HYCC1, LRRC41, LRRN2, PRDX1, TXLNA, SLC25A2, WDR46, ODF2L, OAZ3, MRPL33, TAOK1, MAP3K6, FOXR1, DNAJB6, LUC7L3, RBFOX1, FAM228A, IL6ST, ALPI, SKIC2, NCOR2, GPAT4, PGLYRP1, ARSG, RALGPS1, AIG1, ADAM8, LCA5, RBM11, TRPA1, MAPK4, MYOM2, SNCA, RXRB, PDE3A, SCAF1, C1QL1, BLVRA, H6PD, NECTIN4, JAKMIP1, DAB1, SOD3, RASA3, CTNNB1, POGLUT3, CLIP3, SKAP1, NTHL1, ZNF93, NPHP4, CAMK2G, USP12, KDM3A, CD5L, SH3BGR, KCNE1, NUP153, TAPBP, FAM149A, NTSR1, NALCN, GRK2, AQP4, SH3BP4, TMEM200C, DOCK10, SFPQ, VTI1A, S100A9, ASCC3, PNPLA7, IFT140, ADGRV1, CSTB, BAG6, SRGAP2, HAL, NIPBL, ADGRG7, GYS1, PIWIL1, HRH1, TERB2, CFAP70, HOXA3, PHLDB1, MATN4, ATP10A, RBFA, RPTOR, GRIK2, SH2D3C, ARMH1, JAK1, NADK, OSMR, IGF1R, CCDC88B, QTGAL, NGB, OTX1, TTL, FBXO47, CCNP, PIWIL2, ATP11A, GFOD1, HEATR1, ANO1, CAMTA1, RASGEF1C, GET4, DPP10, ATP10D, HK1, EBF3, PTAR1, SETD1B, GXYLT2, ZNF253, ITPR1, CLINT1, LSM14A, HLA-G, GNA12, MUSK, LRIG1, TOR2A, CLEC9A, COL7A1, TNS3, TNF, ZCCHC3, MGMT, PRSS22, LAMA2, PAWR, RASA2, SLC4A9, ZNF682, METTL27, THBS2, COMP, ALPP, MAD1L1, ASIC1, ESRRB, DPPA5, XRCC4, DLL1, RGMB, CYP1B1, PPEF2, GRID1, ADAMTS13, BBS10, FAM110B, PACSIN1, PRKACB, PRTN3, RNF220, GCFC2, HECA, GNB1, APOA2, PXYLP1, HIP1R, KRABD3, PLPPR2, LMO2, UPF3A, ULK2, ITGAE, MAEA, AEBP1, ADARB1, DYNC1H1, FCER1A, GAL, POLR3K, CPLANE2, DOCK4, BCL2L10, GABRB3, EPHA4, RBPJL, KLF13, SLFN12, KCNA5, UNC93B1, AHRR, TEX14, POLDIP3, IFT88, PRSS21, MOGAT3, CWH43, FN3KRP, SLC7A14, CPNE2, SLC17A7, CSMD3, DENND3, PRDM16, RASAL1, SEMA3F, LST1, ANKRD11, CYB561D1, EP400, NABP2, GPRC5B, DDB2, GUCY1A2, PTPRN2, SYCE3, PNN, PYY, C2orf42, AGPAT1, GOLGA3, LIMS2

Column: elife-72031-supp1.xlsx-1d-Unnamed_28; elife-72031-supp1.xlsx-1e-Unnamed_4
Genes (75): DPPA5, SLC7A14, DOCK4, IGF1R, APP, PACRG, HAL, PI16, CCNP, SRRM4, MAPK4, PIWIL1, ARMH1, TMEM200C, MATN4, PTPRQ, DENND3, ALPI, PGLYRP1, CPNE2, FAM110B, PACSIN1, SLC4A9, TEX101, SST, CACNA1C, MYOM2, RASAL1, RBFOX3, RRAD, PTPRF, TEX14, ANKRD23, TMEM132C, DDB2, BTNL9, ANK1, TNS3, BEST2, OSMR, GNB1, ASIC1, MAP3K7CL, AHRR, FOXR1, PRX, CACNA2D4, PYY, MYH14, TNF, ADGRG7, PLCD3, FAM228A, ATP8B3, SOD3, GABRB3, SACK1A, ATP2B2, PRSS21, SPO11, DDX43, TPGS1, ALPP, FBXO34, NABP2, PRSS22, DPP10, IGSF9B, DNAJB6, LAMA2, SLC22A3, ARHGEF4, ZFYVE28, ADAMTS7, ACTC1

Column: elife-72031-supp1.xlsx-1i-Unnamed_16
Genes (13): HAL, TEX14, ANKRD23, LAMA2, IGSF9B, PGLYRP1, ASIC1, PTPRF, MYH14, TEX101, PRX, IGF1R, CACNA1C

Column: elife-72031-supp1.xlsx-1l-Unnamed_32
Genes (54): SLC4A9, SPO11, ANK1, PACSIN1, ATP8B3, SOD3, FAM228A, FBXO34, TPGS1, MAPK4, OSMR, CCNP, DDX43, DNAJB6, PLCD3, PTPRQ, PRSS21, PRX, ARMH1, GNB1, IGSF9B, BEST2, TNF, TEX14, DPPA5, ZFYVE28, TMEM200C, RASAL1, MYH14, MATN4, PI16, MYOM2, PTPRF, MAP3K7CL, CPNE2, DDB2, SRRM4, RRAD, FOXR1, ASIC1, DOCK4, PRSS22, HAL, IGF1R, CACNA1C, DPP10, PYY, ANKRD23, PIWIL1, ADGRG7, ALPP, AHRR, ATP2B2, ACTC1
